Paper: PMC10357585
Gene lists read by software from the paper's tables and supplementary files (Rummagene). Names were converted to human gene symbols, whatever the organism studied; row order is not kept.

Column: bi3c00116_si_001.pdf-1-S22
Caption: bi3c00116_si_001.pdf
Genes (7): RPS29 RPS27 FAU RPS25 HTR1E RPS23 RPS28
